Paper: PMC3551705
Source: Rummagene, which extracts columns of genes from supplementary tables. Genes are given as human symbols even where the study used another organism, and not in the table's order.

Column: 1750-1172-7-84-S1.docx-0-Stickler_type
Caption: A flow diagram of the search process is depicted in Figure **1**  Additional file 1Table S1. List of articles included in the meta-analysis. This table shows the articles from which data were extracted to use in the results section. For each article, the number of patients and families included, and the type of Stickler syndrome is mentioned, as well as some methodological features. References are numbered according to and can be found in the original article  Click here for file
Genes (5): COL11A1, COL11A2, COL2A1, COL9A1, COL9A2
